Paper: PMC3366726
Source: Rummagene, which extracts columns of genes from supplementary tables. Genes are given as human symbols even where the study used another organism, and not in the table's order.

Column: v1.xml-Table_1-Gene
Genes (17): ERP27, WFDC11, CHRM5, SPIRE1, RSF1, PIDD1, ELK4, ZNF626, GAB2, IGSF5, S100B, PTPRB, EOGT, SCML4, CRCT1, SLC8A2, ZNF462
